Source: Rummagene, which extracts columns of genes from supplementary tables. Genes are given as human symbols even where the study used another organism, and not in the table's order.

Genes (533): A2M, ABHD17A, ABLIM1, ABLIM3, ACOD1, ACRBP, ACTA2, ADAM15, ADAM28, ADGRG1, ADGRG6, ADPGK, ADRB2, AGAP1, AKAP19, ALOX15, ALOX5, ANGPTL1, ANKH, AOAH, APLP2, APMAP, APOE, APP, ARAP3, ARG2, ARHGAP24, ARHGEF10L, ARL4D, ARPP21, ARSB, ASAP2, ASGR1, ASPRV1, ATP1B1, ATP6V1B2, BANK1, BATF3, BCAM, BCL11B, BIRC3, BLK, BLVRB, BMP6, BSPRY, BST1, BST2, C1QA, C1QB, C1QC, C1orf54, C5AR1, CA8, CADM1, CALML4, CAMK1, CAMK4, CASS4, CAVIN2, CCL2, CCR7, CCR9, CCRL2, CCSER1, CD101, CD14, CD19, CD200, CD22, CD27, CD28, CD300LB, CD302, CD3D, CD3E, CD40, CD40LG, CD5, CD6, CD79A, CD79B, CD9, CD93, CD96, CDA, CDH1, CDK14, CDKN1A, CEBPB, CEBPD, CEBPE, CEP78, CFD, CFP, CHD3, CHI3L1, CHST12, CHST15, CIB2, CIITA, CKB, CLDN5, CLEC12A, CLEC1B, CLEC5A, CLEC7A, CLIC4, CLU, CMKLR1, CNR2, COCH, COL19A1, COMT, COX6A2, COXFA4L3, CRISPLD2, CRYL1, CSF1, CSF1R, CSF3R, CST7, CTDSPL, CTSW, CTTN, CUX2, CX3CR1, CXCL10, CXCR5, CYBB, CYP1B1, DAB2, DACH1, DAPK1, DAPK2, DAPL1, DBI, DDOST, DEPTOR, DGAT1, DGKA, DGKG, DHRS3, DHRS9, DLG5, DMTN, DMXL2, DNASE1L3, DNM3, DPEP2, DPF3, DTHD1, DTNA, DUSP10, DUSP6, EBF1, ECM1, EEPD1, EFNB2, EGR1, ELOVL6, EMB, EMILIN2, EML6, ENHO, ENKUR, EOMES, EVI5, F10, F13A1, F3, F5, FABP4, FADS2, FAM20C, FASLG, FBXL5, FCER1A, FCGRT, FCMR, FCRL1, FCRLA, FGFR1, FGR, FLNB, FMNL2, FN1, FRMD8, G0S2, GAPT, GARNL3, GAS2L1, GAS6, GATA1, GCNT2, GFI1B, GIPR, GK5, GNAL, GNAZ, GNB4, GNPTAB, GP9, GPR162, GPR39, GRAP2, GRINA, GSR, GUCY1B1, GUSB, GZMA, HCK, HELB, HIVEP2, HK3, HLA-DOB, HNMT, HOMER2, HTR7, HVCN1, ICAM2, IDH1, IDO1, IER3, IFNGR2, IGF2BP3, IGFBP4, IL12RB2, IL18RAP, IL1A, IL1R2, IL27RA, IL6, IL6ST, IL7, IL7R, INPP4B, IRAK3, ITGA2, ITGA2B, ITGA6, ITGAM, ITGB3, ITGB5, ITK, ITSN1, JCHAIN, KCNE3, KCNK1, KIF13A, KIRREL3, KLF9, KLHL14, KLHL33, KLRD1, KLRG1, KLRK1, KRT80, LAG3, LAMP1, LAMP2, LANCL3, LARGE1, LARGE2, LDLRAD3, LEF1, LGALS3BP, LLGL2, LMNA, LMNB1, LPL, LRP8, LRRC26, LRRK2, LRRN3, LTBP1, LTF, LYAR, MACROD2, MAN1C1, MAP1A, MAPK13, MATK, MCUB, MED12L, MEGF9, MEIS1, METRNL, MFAP3L, MGLL, MICAL3, MIF4GD, MLLT3, MMD, MMP25, MMP9, MRC1, MSR1, MSRB1, MTURN, MXD1, MYBL1, MYCT1, MYL4, MYL9, MYLK, MZB1, NAP1L1, NAV1, NCALD, NCAM1, NCF2, NCR1, NDRG2, NEK6, NEXN, NFAM1, NFKBIZ, NINJ1, NKG7, NLRP3, NOSIP, NPL, NR3C2, NRARP, NRG1, NRP1, NUPR1, ODC1, OGFRL1, OLR1, OSBPL10, OSBPL3, OSBPL5, OSCAR, OSM, OXNAD1, P2RY1, P2RY12, P2RY14, PACSIN1, PADI4, PAPLN, PAQR5, PARP1, PAWR, PAX5, PCDH9, PDE5A, PDGFA, PDGFD, PDLIM1, PEAR1, PGLYRP1, PGRMC1, PHEX, PHLDA1, PID1, PIK3IP1, PIP5K1B, PIR, PKIB, PKIG, PLAUR, PLBD1, PLCB4, PLCL1, PLD4, PLEK, PLEKHF1, PLEKHG1, PLEKHG3, PLIN2, PLOD3, PLPP5, PLVAP, PLXDC1, PLXDC2, PMP22, POFUT4, POU2AF1, POU2F2, PPBP, PPFIA4, PPM1J, PRAM1, PRDM1, PRF1, PRKAR2B, PROS1, PRR5L, PTCH1, PTGS1, PTPRF, PTPRS, PYCARD, RAB27B, RAB30, RAB3D, RALGPS2, RASD1, RASGRP3, RASGRP4, RASSF1, RASSF8, RCAN3, REL, RETREG1, RGS18, RGS2, RGS7, RGS9, RHOBTB1, RHOC, RIMS3, RUNX2, RUNX3, RXRA, S100A1, S100A8, S100Z, S1PR5, SAMD3, SATB1, SCAMP5, SCML2, SCNN1A, SCT, SDC3, SELENON, SELP, SERPINB2, SERPINE1, SERPINF1, SERPING1, SGMS2, SH2D2A, SH3BGR, SH3BGRL2, SHD, SLC11A1, SLC16A3, SLC24A4, SLC40A1, SLC41A2, SLC43A2, SLC7A11, SLC7A5, SLC7A7, SLCO4C1, SLPI, SMAD7, SMC4, SMOX, SMPD3, SMPDL3A, SNX2, SNX22, SOX5, SPATS2L, SPNS3, SPON2, SPRY2, SRGAP3, SRPK1, ST18, ST3GAL5, STAP1, STON2, SWAP70, SYCP2L, SYTL2, SYTL3, TBC1D8, TBX21, TBXAS1, TCF7, TCN2, TDRP, TESPA1, TEX2, TGFB1I1, TGFB2, TGFBI, TGFBR3, THBS1, THEMIS, TIFAB, TIMD4, TKT, TLR2, TLR4, TMEM141, TMEM156, TMEM176A, TMEM40, TMTC2, TNF, TNFAIP2, TNFRSF13C, TNFRSF17, TNFRSF1B, TNFRSF21, TNFRSF9, TNFSF13, TNFSF4, TNS1, TRAT1, TREM1, TREML1, TRIM58, TRMO, TRPM2, TSPAN9, TSPOAP1, TTC16, TTC38, TTC39A, TUBB1, UGCG, UPB1, UPK3A, USP28, USP6NL, VCAN, VWF, WDFY3, WDFY4, XK, YWHAH, ZBTB46, ZC3HAV1, ZFAT, ZNF366
Column: 12864_2024_11030_MOESM7_ESM.xlsx-Table_S6-Unnamed_5

Genes (567): A2M, ABCB4, ABHD17A, ABLIM1, ACOD1, ACRBP, ACTA2, ADAM15, ADGRE1, ADGRG1, ADGRG6, ADPGK, ADRB2, AGAP1, ALOX15, ANGPTL1, ANKH, ANKRD9, ANXA3, AOAH, APLP2, APMAP, APOE, APP, ARAP3, ARG2, ARHGAP24, ARHGAP6, ARHGEF10L, ARL4D, ARPP21, ARSB, ASAP2, ASGR1, ASIP, ATP1B1, ATP2A1, ATP6V1B2, BACE2, BANK1, BATF3, BCAM, BCL11B, BEND6, BIRC3, BLK, BLVRB, BMP6, BSPRY, BST1, BTLA, C1QA, C1QB, C1QC, C3AR1, C5AR1, CA2, CA8, CADM1, CALML4, CAMK1, CAMK4, CASS4, CCL2, CCL24, CCR7, CCR9, CCRL2, CCSER1, CD101, CD14, CD177, CD19, CD22, CD27, CD28, CD300LB, CD302, CD3D, CD3E, CD3G, CD40, CD5, CD6, CD7, CD79A, CD79B, CD83, CD9, CD93, CD96, CDA, CDH1, CDHR5, CDK14, CDKN1A, CEBPB, CEBPD, CEBPE, CEP78, CFD, CFP, CGNL1, CHD3, CHI3L1, CHST12, CHST15, CIB2, CIITA, CITED4, CKB, CLEC12A, CLEC1B, CLEC5A, CLEC7A, CLIC4, CMKLR1, CNR2, COMT, CRISPLD2, CRYL1, CRYM, CSF1, CSF1R, CSF3R, CST7, CTDSPL, CTSW, CTTN, CX3CR1, CXCL10, CXCR5, CYBB, CYP1B1, DAB2, DAPK1, DAPK2, DAPL1, DBI, DDOST, DEPTOR, DGAT1, DGKA, DHRS3, DHRS9, DLG5, DMXL2, DNASE1L3, DNTT, DOK3, DPEP2, DPF3, DUSP10, DUSP6, DYSF, EBF1, ECM1, EDNRB, EEPD1, EFNB2, EGR1, ELOVL6, ELOVL7, EMB, EMILIN2, EML6, ENKUR, EOMES, EPHA2, EPHB1, ESAM, EVI5, F13A1, F3, F5, FABP7, FAM20C, FASLG, FBXL5, FCER1A, FCER2, FCGRT, FCMR, FCN1, FCRL1, FCRL5, FCRLA, FGFR1, FGR, FLNB, FLT3LG, FMNL2, FN1, FNTB, FRMD8, GAPT, GAS2L1, GAS6, GATA1, GATA2, GCNT2, GFI1B, GK5, GLT1D1, GMPR, GNAL, GNB4, GNG11, GNPTAB, GPM6A, GPR162, GRAP2, GRHL1, GRIA3, GRINA, GSR, GUCY1B1, GZMA, HCK, HELB, HEXA, HGSNAT, HIVEP2, HK3, HNMT, HOMER2, HOPX, HTR7, HVCN1, IDH1, IDO1, IER3, IFITM10, IFNG, IFNGR2, IGF2BP3, IGFBP3, IGFBP4, IL12RB2, IL18R1, IL18RAP, IL1A, IL1B, IL1R2, IL1RN, IL27RA, IL2RB, IL6, IL6ST, IL7, IL7R, INPP4B, IRAK3, IRX3, ITGA2, ITGA2B, ITGA6, ITGAM, ITGB3, ITGB5, ITK, ITPKB, ITSN1, JAKMIP2, JCHAIN, KCNK1, KCNK10, KIF13A, KIRREL3, KLF9, KLHL14, KLRG1, KLRK1, LAG3, LAMP1, LAMP2, LANCL3, LARGE1, LARGE2, LAT, LCN2, LDLRAD3, LEF1, LGALS12, LGALS3BP, LGR6, LIF, LLGL2, LMNA, LMNB1, LPAR1, LPL, LRP1, LRP8, LRRK2, LRRN3, LTBP1, LTF, LYAR, MAFB, MAN1C1, MAP1A, MAPK13, MATK, MCUB, MED12L, MEFV, MEGF9, MEIS1, METRNL, MGLL, MICAL2, MICAL3, MIF4GD, MLLT3, MLXIPL, MMD, MMP25, MMP9, MPIG6B, MPP1, MRC1, MS4A1, MS4A8, MSR1, MSRB1, MTURN, MXD1, MYBL1, MYCL, MYL4, MYL9, MYLK, MZB1, NAP1L1, NAV1, NCALD, NCF2, NCR1, NDRG2, NEK6, NELL2, NEXN, NFAM1, NFKBIZ, NKG7, NLRP12, NLRP3, NOSIP, NPL, NRG1, NRGN, NRP1, NT5M, NUPR1, OGFRL1, OLR1, OSBPL10, OSBPL3, OSBPL5, OSM, OXNAD1, P2RX5, P2RY1, P2RY12, P2RY14, PACSIN1, PADI4, PALD1, PAQR5, PARP1, PAWR, PAX5, PCP2, PCSK6, PDE5A, PDGFA, PDGFD, PDZK1IP1, PGLYRP1, PGRMC1, PHEX, PHLDA1, PHOSPHO1, PIK3IP1, PIP5K1B, PIR, PKIB, PKIG, PLAUR, PLBD1, PLCB4, PLCL1, PLD4, PLEK, PLEKHF1, PLEKHG1, PLEKHG3, PLIN2, PLOD3, PLPP5, PLVAP, PLXDC1, PLXDC2, PLXNB2, PMP22, POFUT4, POLD4, POU2AF1, POU2F2, PPFIA4, PPP2R2B, PRAM1, PRDM1, PRF1, PRG4, PRKAR2B, PRR5L, PRSS23, PTCH1, PTGDR, PTGS1, PTPRF, PTPRS, PYCARD, RAB27B, RAB30, RAB3D, RALGPS2, RASD1, RASGRP3, RASGRP4, RASSF1, RASSF8, RCAN3, REL, RETREG1, RGS18, RGS3, RGS9, RHOBTB1, RHOC, RIN2, RUNX2, RUNX3, RXRA, S100A1, S100A8, S100Z, S1PR5, SAMD3, SATB1, SCAMP5, SCARA5, SCML2, SCN1B, SCN9A, SDC3, SDF2L1, SELENON, SELP, SERPINE1, SERPING1, SGMS2, SH2D2A, SH3BGRL2, SHD, SLC11A1, SLC16A3, SLC38A11, SLC40A1, SLC41A2, SLC43A2, SLC7A11, SLC7A5, SLC7A7, SLCO4C1, SMAD7, SMC4, SMIM3, SMIM5, SMOX, SMPD3, SMPDL3A, SNN, SNX2, SNX22, SOX5, SPATS2L, SPNS3, SPON2, SPRY2, SPX, SRGAP3, SRPK1, SSPN, ST18, ST3GAL5, STAP1, SWAP70, SYTL2, SYTL3, SYTL4, TAL1, TARM1, TBC1D8, TBX21, TBXAS1, TCF7, TCN2, TESPA1, TEX2, TGFB1I1, TGFB2, TGFBI, TGFBR3, THBS1, THEM4, THEMIS, TIFAB, TIMP2, TKT, TLR2, TLR4, TMEM132B, TMEM141, TMEM156, TMEM176A, TMEM40, TNF, TNFRSF13B, TNFRSF13C, TNFRSF17, TNFRSF1B, TNFRSF21, TNFRSF9, TNFSF13, TNFSF4, TNS1, TOGARAM2, TPD52, TPM1, TRAT1, TREM1, TREML1, TRIM58, TRPM2, TSC22D1, TSHZ2, TSPAN9, TTC38, TUBB1, UGCG, UPB1, USP28, USP6NL, UTRN, VCAN, VPREB3, VWF, WDFY3, WDFY4, YWHAH, ZBTB46, ZC3HAV1, ZFAT, ZNF366
Column: 12864_2024_11030_MOESM7_ESM.xlsx-Table_S6-Unnamed_6

Genes (620): ABHD17A, ABLIM1, ACOD1, ACRBP, ACTA2, ADAM15, ADAM28, ADAMTS14, ADGRE1, ADGRG1, ADPGK, ADRB2, AGAP1, AIM2, ALOX12, ALOX5, ANGPTL1, ANKH, ANKRD9, ANXA3, AOAH, APBA2, APLP2, APMAP, APOE, APP, AR, ARAP3, ARG2, ARHGAP24, ARHGAP42, ARHGAP6, ARHGEF10L, ARL4D, ARSB, ASAP2, ASIP, ATP1A3, ATP1B1, ATP2A1, ATP6V1B2, BACE2, BANK1, BATF3, BCL11B, BEND6, BIRC3, BLK, BLVRB, BMP6, BNC2, BSPRY, BST1, BST2, BTLA, C1QB, C1QC, C3AR1, C5AR1, CA2, CA8, CADM1, CAMK1, CAMK4, CAMP, CASS4, CAVIN2, CCL2, CCL7, CCR7, CCR9, CCRL2, CCSER1, CD101, CD14, CD160, CD177, CD19, CD200, CD22, CD28, CD300E, CD300LB, CD36, CD3D, CD3E, CD3G, CD40, CD40LG, CD5L, CD6, CD7, CD79A, CD79B, CD83, CD9, CD93, CD96, CDA, CDH1, CDHR5, CDK14, CDKN1A, CEBPB, CEBPD, CEBPE, CEP78, CFD, CFP, CGNL1, CHD3, CHST12, CHST15, CIB2, CIITA, CITED4, CKB, CLDN5, CLEC12A, CLEC1B, CLEC5A, CLEC7A, CLEC9A, CLIC4, CLU, CMA1, CMKLR1, CNR2, CNTNAP2, COCH, COL4A3, COL4A4, COL9A2, COMT, COX6A2, CRISPLD2, CRYL1, CSF1, CSF1R, CSF3R, CST7, CTDSPL, CTSW, CTTN, CUX2, CX3CR1, CXCL10, CXCR2, CXCR5, CYBB, CYP1B1, DAB2, DACH1, DAPK1, DAPK2, DEPTOR, DGAT1, DGKA, DGKG, DHRS3, DHRS9, DLG5, DMTN, DMXL2, DNASE1L3, DNM3, DNTT, DOK3, DPEP2, DPF3, DTHD1, DTNA, DUSP10, DUSP6, DYSF, EBF1, ECM1, EDNRB, EEPD1, EFNB2, EGF, EGR1, ELOVL6, ELOVL7, EMB, EMILIN2, EML6, ENKUR, EOMES, EPHA2, EPHB1, ESAM, EVI5, F13A1, F3, F5, FABP4, FABP7, FAM20C, FASLG, FAXDC2, FBXL13, FBXL5, FCER1A, FCER2, FCMR, FCRL1, FCRL5, FCRLA, FGFR1, FGR, FLNB, FLT3LG, FMNL2, FN1, FNTB, FPR1, FRMD8, G0S2, GAPT, GAS2L1, GAS6, GATA1, GATA2, GCNT2, GFI1B, GK5, GLT1D1, GMPR, GNAL, GNAZ, GNB4, GNG11, GNPTAB, GP9, GPR162, GRAP2, GRHL1, GRM8, GSR, GUCY1B1, GZMA, HCK, HELB, HEMGN, HEXA, HGD, HGSNAT, HIVEP2, HK3, HNMT, HOMER2, HOPX, HOXA7, HTR7, HVCN1, ICAM2, IDH1, IDO1, IER3, IFNG, IFNGR2, IGF2BP3, IGFBP3, IGFBP4, IL12RB2, IL18R1, IL18RAP, IL1A, IL1B, IL1R2, IL1RN, IL27RA, IL2RB, IL6, IL6ST, IL7, IL7R, INPP4B, IRAK3, IRX3, ITGA2, ITGA2B, ITGA6, ITGAM, ITGB3, ITGB5, ITK, ITPKB, ITSN1, JAKMIP2, JCHAIN, KCNE3, KCNK1, KCNK10, KCTD19, KHDRBS2, KIF13A, KLF9, KLHL14, KLHL33, KLRD1, KLRG1, KLRK1, LAG3, LAMP1, LAMP2, LANCL3, LARGE1, LARGE2, LCN2, LDLRAD3, LEF1, LGALS12, LGALS3BP, LIF, LLGL2, LMNA, LMNB1, LPL, LRP1, LRP8, LRRC26, LRRK2, LST1, LTBP1, LYAR, MACROD2, MAFB, MAL, MAN1C1, MAP1A, MAPK13, MATK, MCUB, MED12L, MEFV, MEGF9, MEIS1, METRNL, MFAP3L, MGLL, MICAL3, MLLT3, MMD, MMP25, MMP9, MPIG6B, MPP1, MRC1, MS4A1, MSR1, MSRB1, MT1X, MTURN, MXD1, MYBL1, MYCL, MYCT1, MYL4, MYL9, MYLK, MZB1, NAV1, NCALD, NCAM1, NCF2, NCKAP5, NCR1, NDRG2, NEK6, NEXN, NFAM1, NINJ1, NKG7, NLRP12, NLRP3, NOSIP, NPL, NR3C2, NRARP, NRG1, NRGN, NRP1, NT5M, NXPE3, OAS3, OGFRL1, OLR1, OSBPL10, OSBPL3, OSBPL5, OSCAR, OSM, OXNAD1, P2RX5, P2RY1, P2RY12, P2RY14, PACSIN1, PADI4, PALD1, PAPLN, PAQR5, PARP1, PAWR, PAX5, PBX1, PCP2, PDE5A, PDGFA, PDGFD, PDLIM1, PDZD4, PEAR1, PGRMC1, PHEX, PHLDA1, PHOSPHO1, PID1, PIK3IP1, PIP5K1B, PIR, PKIB, PKIG, PLAUR, PLBD1, PLCL1, PLD4, PLEK, PLEKHF1, PLEKHG1, PLEKHG3, PLOD3, PLPP5, PLVAP, PLXDC1, PLXDC2, PLXNA4, PLXNB2, PMP22, POFUT4, POLD4, POU2AF1, POU2F2, PPBP, PPFIA4, PPM1J, PPP2R2B, PRAM1, PRDM1, PRF1, PRG4, PRKAR2B, PROS1, PRR5L, PRSS23, PTCH1, PTCRA, PTGDR, PTGS1, PTPRF, PTPRS, PYCARD, RAB27B, RAB30, RAB3D, RALGPS2, RASD1, RASGRF2, RASGRP3, RASGRP4, RASSF1, RASSF8, RBP7, RCAN3, REL, RETREG1, RGS18, RGS2, RGS3, RGS7, RGS9, RHOBTB1, RIMS3, RIN2, RUNX2, RUNX3, RXRA, S100A1, S100A8, S1PR5, SAMD3, SATB1, SCAMP5, SCML2, SCN1B, SCN3A, SCN9A, SCNN1A, SCT, SDC3, SDF2L1, SELP, SERPINB2, SERPINE1, SERPINF1, SERPING1, SGMS2, SH2D2A, SH3BGRL2, SLC11A1, SLC16A3, SLC24A4, SLC35F3, SLC38A11, SLC40A1, SLC41A2, SLC43A2, SLC7A11, SLC7A5, SLC7A7, SLCO4C1, SMAD7, SMC4, SMIM5, SMOC1, SMOX, SMPD3, SMPDL3A, SNN, SNX2, SNX22, SOX5, SPARC, SPATS2L, SPNS3, SPOCD1, SPON2, SPRY2, SPX, SRGAP3, SSPN, ST3GAL5, STAP1, STON2, SWAP70, SYN3, SYTL2, SYTL3, TARM1, TBC1D8, TBX21, TBXAS1, TCF7, TCN2, TESPA1, TEX2, TFPI, TGFB2, TGFBI, TGFBR3, THBS1, THEM4, THEMIS, THY1, TIFAB, TIMD4, TIMP2, TKT, TLR2, TLR4, TMEM132B, TMEM156, TMEM176B, TMEM40, TMTC2, TNF, TNFAIP2, TNFRSF13B, TNFRSF13C, TNFRSF17, TNFRSF1B, TNFRSF21, TNFRSF9, TNFSF4, TNNC2, TNS1, TPD52, TPM1, TREM1, TREML1, TRIM58, TRPM2, TSC22D1, TSHZ2, TSPAN6, TSPOAP1, TTC16, TTC38, TTC39A, TUBB1, UGCG, UPB1, UPK3A, USP28, USP6NL, UTRN, VCAN, VIL1, VPREB3, VWF, WDFY3, WDFY4, XK, ZBTB46, ZC3HAV1, ZFAT, ZNF185, ZNF366
Column: 12864_2024_11030_MOESM7_ESM.xlsx-Table_S6-Unnamed_9

Genes (593): A2M, ABCB4, ABLIM1, ACOD1, ACRBP, ACTA2, ADAM15, ADAM28, ADGRE1, ADGRG1, ADPGK, ADRB2, AGAP1, AIM2, AJAP1, ALOX5, ANGPTL1, ANKH, ANKRD9, ANXA3, APBA2, APLP2, APMAP, APP, AR, ARAP3, ARG2, ARHGAP24, ARHGAP6, ARHGEF10L, ARL4D, ARPP21, ARSB, ASAP2, ASGR1, ATP1A3, ATP1B1, ATP6V1B2, BACE2, BANK1, BATF3, BCL11B, BEND6, BIRC3, BLK, BLVRB, BMP6, BNC2, BSPRY, BST1, BST2, BTLA, C1QA, C1QB, C3AR1, C5AR1, CA2, CA8, CACNA2D3, CADM1, CALML4, CAMK1, CAMK4, CAMP, CASS4, CAVIN2, CCL2, CCL7, CCR7, CCR9, CCRL2, CCSER1, CD101, CD14, CD160, CD19, CD200, CD22, CD27, CD28, CD300E, CD300LB, CD302, CD36, CD3D, CD3E, CD3G, CD40, CD40LG, CD5, CD6, CD7, CD79A, CD79B, CD83, CD9, CD93, CD96, CDA, CDH1, CDHR5, CDK14, CDKN1A, CEBPB, CEBPD, CEBPE, CEP78, CFP, CHD3, CHST15, CIB2, CIITA, CITED4, CKB, CLEC12A, CLEC1B, CLEC7A, CLEC9A, CLIC4, CLU, CMA1, CMKLR1, CNR2, COBL, COCH, COL19A1, COL4A4, COL9A2, COMT, CRISPLD2, CRYL1, CSF1, CSF1R, CSF3R, CST7, CTDSPL, CTSW, CUX2, CX3CR1, CXCL10, CXCR2, CXCR5, CYBB, CYP1B1, DAB2, DAPK1, DAPK2, DBI, DDOST, DGAT1, DGKA, DGKG, DHRS3, DHRS9, DLG5, DMTN, DMXL2, DNAH8, DNASE1L3, DNM3, DOK3, DPEP2, DPF3, DTHD1, DTNA, DUSP10, DUSP6, DYSF, EBF1, ECM1, EDNRB, EEPD1, EFCAB13, EFNB2, EGR1, ELOVL6, EMB, EMILIN2, EML6, ENHO, EOMES, EPHA2, EPHB1, ESAM, EVI5, F13A1, F3, F5, FADS2, FASLG, FAXDC2, FBXL5, FCER1A, FCER2, FCGRT, FCMR, FCN1, FCRL5, FCRLA, FGFR1, FLNB, FLT3LG, FMNL2, FN1, FNTB, FPR1, G0S2, GAPT, GAS2L1, GCNT2, GIPR, GK5, GLT1D1, GMPR, GNAL, GNAZ, GNB4, GNG11, GNGT2, GNPTAB, GP1BA, GP6, GPR162, GRAP2, GRHL1, GRINA, GSR, GUCY1B1, GUCY2D, GZMA, HCK, HELB, HEMGN, HGSNAT, HIVEP2, HK3, HNMT, HOMER2, HOPX, HTR7, HVCN1, ICAM2, IDH1, IDO1, IFNG, IGF2BP3, IGFBP3, IGFBP4, IL12RB2, IL18R1, IL18RAP, IL1A, IL1B, IL1R2, IL1RN, IL27RA, IL2RB, IL6ST, IL7, IL7R, INAFM2, INPP4B, IRAK3, ITGA2, ITGA2B, ITGA6, ITGAM, ITGB5, ITK, ITPKB, JAKMIP2, JCHAIN, KBTBD11, KCNA5, KCNE3, KCNK1, KCNK10, KCTD19, KHDRBS2, KIF13A, KIRREL3, KLF9, KLHL14, KLHL33, KLK4, KLRD1, KLRG1, KLRK1, LAG3, LAMP1, LAMP2, LAMP5, LANCL3, LARGE1, LARGE2, LAT, LDLRAD3, LEF1, LGALS12, LGALS3BP, LGR6, LIF, LLGL2, LMNA, LPAR1, LPL, LRP1, LRP8, LRRC36, LRRK2, LRRN3, LST1, LTBP1, LYAR, MACROD2, MAFB, MAL, MAN1C1, MAP1A, MAPK13, MATK, MCUB, MED12L, MEGF9, MEIS1, METRNL, MFAP3L, MGLL, MICAL2, MICAL3, MIF4GD, MLLT3, MMD, MMP9, MRC1, MS4A1, MS4A8, MSR1, MT1X, MTURN, MXD1, MYBL1, MYCL, MYL4, MYL9, MYLK, NAP1L1, NAV1, NCALD, NCAM1, NCF2, NDRG2, NEK6, NELL2, NEXN, NFAM1, NFKBIZ, NINJ1, NKG7, NLRP12, NLRP3, NOSIP, NPL, NR3C2, NRARP, NRGN, NRP1, NT5M, NUPR1, OAS3, ODC1, OGFRL1, OLR1, OSBPL10, OSBPL3, OSBPL5, OSM, OXNAD1, P2RX5, P2RY1, P2RY14, PACSIN1, PADI4, PALD1, PAPLN, PARP1, PAWR, PAX5, PCDH9, PCP2, PCSK6, PDE5A, PDGFD, PDLIM1, PDZD4, PGRMC1, PHEX, PHLDA1, PID1, PIK3IP1, PIP5K1B, PIR, PKIB, PKIG, PLAUR, PLBD1, PLCB4, PLCL1, PLD4, PLEK, PLEKHF1, PLEKHG1, PLEKHG3, PLIN2, PLPP5, PLVAP, PLXDC1, PLXDC2, PLXNA4, PLXNB2, PMF1, POFUT4, POLD4, POU2AF1, POU2F2, PPBP, PPM1J, PPP2R2B, PRAM1, PRDM1, PRF1, PRKAR2B, PRR5L, PTCRA, PTGDR, PTGS1, PTPRF, PYCARD, RAB27B, RAB30, RAB3D, RALGPS2, RASD1, RASGRF2, RASGRP3, RASSF1, RASSF8, RCAN3, REL, RETREG1, RGS18, RGS2, RGS3, RGS9, RHOC, RIMS3, RIN2, RUNX2, RUNX3, RXRA, S100A8, SAMD3, SATB1, SCAMP5, SCARA5, SCML2, SCN1B, SCN9A, SCNN1A, SCT, SDC3, SDF2L1, SELENON, SERPINE1, SERPINF1, SERPING1, SEZ6L, SGCD, SGMS2, SH2D2A, SH3BGR, SH3D19, SHD, SLC11A1, SLC16A3, SLC38A11, SLC40A1, SLC41A2, SLC43A2, SLC7A11, SLC7A5, SLC7A7, SLCO4C1, SLITRK5, SLPI, SMAD7, SMC4, SMIM3, SMIM5, SMOX, SMPD3, SMPDL3A, SNN, SNX2, SNX22, SOX5, SPATS2L, SPNS3, SPON2, SPRY2, SRGAP3, SRPK1, SSPN, ST3GAL5, STAP1, STON2, SWAP70, SYCP2L, SYN3, SYTL2, SYTL3, SYTL4, TAL1, TBC1D8, TBX21, TBXAS1, TCF7, TCN2, TESPA1, TEX2, TFPI, TGFB1I1, TGFBI, TGFBR3, THBS1, THEM4, THEM5, THEMIS, TIFAB, TIMD4, TIMP2, TKT, TLR2, TLR4, TMEM132B, TMEM141, TMEM156, TMTC2, TNF, TNFAIP2, TNFRSF13B, TNFRSF13C, TNFRSF17, TNFRSF1B, TNFRSF21, TNFRSF9, TNFSF13, TNFSF4, TNNC2, TNS1, TOGARAM2, TPD52, TPM1, TPM2, TRAT1, TREML1, TRIM58, TRPM2, TSC22D1, TSHZ2, TSPAN9, TSPOAP1, TTC16, TTC38, TTC39A, TUBB1, TYMP, UGCG, UPB1, UPK3A, USP28, USP6NL, UTRN, VCAN, VIL1, VPREB3, WDFY3, WDFY4, ZBTB46, ZC3HAV1, ZFAT, ZNF185, ZNF366
Column: 12864_2024_11030_MOESM7_ESM.xlsx-Table_S6-Unnamed_10

Genes (760): A2M, ABCB4, ABHD17A, ABLIM1, ABLIM3, ACOD1, ACRBP, ACTA2, ADAM15, ADAM28, ADAMTS14, ADGRE1, ADGRG1, ADGRG6, ADPGK, ADRB2, AGAP1, AIM2, AJAP1, AKAP19, ALOX12, ALOX15, ALOX5, ANGPTL1, ANKH, ANKRD9, ANXA3, AOAH, APBA2, APLP2, APMAP, APOE, APP, AR, ARAP3, ARG2, ARHGAP24, ARHGAP42, ARHGAP6, ARHGEF10L, ARL4D, ARL5C, ARMC3, ARPP21, ARSB, ASAP2, ASGR1, ASIP, ASPRV1, ATP1A3, ATP1B1, ATP2A1, ATP6V1B2, AVPR1A, BACE2, BANK1, BATF3, BCAM, BCL11B, BEND6, BIRC3, BLK, BLVRB, BMP6, BNC2, BSPRY, BST1, BST2, BTLA, C19orf33, C1QA, C1QB, C1QC, C1orf162, C1orf21, C1orf54, C3AR1, C5AR1, CA2, CA8, CABP5, CACNA2D3, CADM1, CALML4, CAMK1, CAMK4, CAMP, CASS4, CAVIN2, CCL2, CCL24, CCL7, CCR7, CCR9, CCRL2, CCSER1, CD101, CD14, CD160, CD177, CD19, CD200, CD22, CD24, CD27, CD28, CD300E, CD300LB, CD302, CD36, CD3D, CD3E, CD3G, CD40, CD40LG, CD5, CD5L, CD6, CD7, CD79A, CD79B, CD83, CD9, CD93, CD96, CDA, CDH1, CDHR5, CDK14, CDKN1A, CEBPB, CEBPD, CEBPE, CEP78, CFD, CFP, CGNL1, CHD3, CHI3L1, CHST12, CHST15, CHST8, CIB2, CIITA, CITED4, CKB, CLDN5, CLEC12A, CLEC1B, CLEC5A, CLEC7A, CLEC9A, CLIC4, CLU, CMA1, CMKLR1, CMTM5, CNR2, CNTNAP2, COBL, COCH, COL19A1, COL4A3, COL4A4, COL9A2, COMT, COX6A2, COXFA4L3, CRISPLD2, CRYL1, CRYM, CSF1, CSF1R, CSF2RA, CSF3R, CST7, CTDSPL, CTSW, CTTN, CUX2, CX3CR1, CXCL10, CXCR2, CXCR5, CYBB, CYP1B1, CYP46A1, CYYR1, DAB2, DACH1, DAPK1, DAPK2, DAPL1, DBI, DDOST, DEPTOR, DGAT1, DGKA, DGKG, DHRS3, DHRS9, DLG5, DMTN, DMXL2, DNAH8, DNASE1L3, DNM3, DNTT, DOK3, DPEP2, DPF3, DTHD1, DTNA, DUSP10, DUSP6, DUSP9, DYSF, EBF1, ECM1, EDNRB, EEIG1, EEPD1, EFNB2, EGF, EGFR, EGR1, ELOVL6, ELOVL7, EMB, EMILIN2, EML6, ENHO, ENKUR, EOMES, EPHA2, EPHB1, ESAM, EVI5, F10, F13A1, F3, F5, FABP4, FABP7, FADS2, FAM20C, FASLG, FAXDC2, FBXL13, FBXL5, FCER1A, FCER2, FCGRT, FCMR, FCN1, FCRL1, FCRL5, FCRLA, FGFR1, FGR, FLNB, FLT3LG, FMNL2, FN1, FNTB, FPR1, FRMD8, G0S2, GAPT, GARNL3, GAS2L1, GAS6, GATA1, GATA2, GCNT2, GFI1B, GIPR, GK5, GLT1D1, GMPR, GNAL, GNAZ, GNB4, GNG11, GNGT2, GNPTAB, GP1BA, GP6, GP9, GPM6A, GPR162, GPR39, GRAP2, GRHL1, GRIA3, GRINA, GRM8, GSR, GUCY1B1, GUCY2D, GUSB, GZMA, HCK, HDC, HELB, HEMGN, HEXA, HGD, HGSNAT, HIVEP2, HK3, HLA-DOA, HLA-DOB, HNMT, HOMER2, HOPX, HOXA7, HTR7, HVCN1, ICAM2, IDH1, IDO1, IER3, IFITM10, IFNG, IFNGR2, IGF2BP3, IGFBP3, IGFBP4, IL12RB2, IL18R1, IL18RAP, IL1A, IL1B, IL1R2, IL1RN, IL27RA, IL2RB, IL6, IL6ST, IL7, IL7R, INAFM2, INPP4B, IRAK3, IRX3, ITGA2, ITGA2B, ITGA6, ITGAM, ITGB3, ITGB5, ITK, ITPKB, ITSN1, IZUMO1R, JAKMIP2, JCHAIN, KBTBD11, KCNA5, KCNE3, KCNK1, KCNK10, KCTD19, KHDRBS2, KIF13A, KIRREL3, KLF9, KLHL14, KLHL33, KLK4, KLK8, KLRD1, KLRG1, KLRK1, KRT80, LAG3, LAIR1, LAMP1, LAMP2, LAMP5, LANCL3, LARGE1, LARGE2, LAT, LCN2, LDLRAD3, LEF1, LGALS12, LGALS3BP, LGR6, LIF, LLGL2, LMNA, LMNB1, LPAR1, LPL, LRP1, LRP1B, LRP8, LRRC26, LRRC36, LRRK2, LRRN3, LST1, LTBP1, LTF, LYAR, MACROD2, MAFB, MAL, MAN1C1, MAP1A, MAPK13, MATK, MCUB, MED12L, MEFV, MEGF9, MEIS1, METRNL, MFAP3L, MGLL, MICAL2, MICAL3, MIF4GD, MLLT3, MLXIPL, MMD, MMP25, MMP8, MMP9, MPIG6B, MPP1, MRC1, MROH9, MS4A1, MS4A8, MSR1, MSRB1, MT1X, MTURN, MXD1, MYBL1, MYCL, MYCT1, MYL4, MYL9, MYLK, MZB1, NAP1L1, NAV1, NCALD, NCAM1, NCF2, NCKAP5, NCR1, NDRG2, NEK6, NELL2, NEXN, NFAM1, NFKBIZ, NINJ1, NKG7, NLRP12, NLRP3, NOSIP, NPL, NR3C2, NRARP, NRG1, NRGN, NRP1, NSG2, NT5M, NUPR1, OAS3, ODC1, OGFRL1, OLR1, OSBPL10, OSBPL3, OSBPL5, OSCAR, OSM, OXNAD1, P2RX5, P2RY1, P2RY12, P2RY14, P3H2, PACSIN1, PADI4, PALD1, PAPLN, PAQR5, PARP1, PAWR, PAX5, PBX1, PCDH9, PCP2, PCSK6, PDE5A, PDGFA, PDGFD, PDLIM1, PDZD4, PDZK1IP1, PEAR1, PGLYRP1, PGRMC1, PHEX, PHLDA1, PHOSPHO1, PID1, PIK3IP1, PIP5K1B, PIR, PKIB, PKIG, PLAUR, PLBD1, PLCB4, PLCL1, PLD4, PLEK, PLEKHF1, PLEKHG1, PLEKHG3, PLIN2, PLOD3, PLPP5, PLVAP, PLXDC1, PLXDC2, PLXNA4, PLXNB2, PMF1, PMP22, PNCK, POFUT4, POLD4, POU2AF1, POU2F2, PPBP, PPFIA4, PPM1J, PPP2R2B, PRAM1, PRDM1, PRF1, PRG4, PRKAR2B, PROS1, PRR5L, PRSS23, PRTN3, PTCH1, PTCRA, PTGDR, PTGIS, PTGS1, PTPRF, PTPRS, PVALB, PYCARD, RAB27B, RAB30, RAB3D, RALGPS2, RASD1, RASGRF2, RASGRP3, RASGRP4, RASSF1, RASSF8, RBP7, RCAN3, REL, RETREG1, RGS18, RGS2, RGS3, RGS6, RGS7, RGS9, RHOBTB1, RHOC, RIMS3, RIN2, RUNX2, RUNX3, RXRA, S100A1, S100A8, S100Z, S1PR5, SAMD3, SATB1, SCAMP5, SCARA5, SCML2, SCN1B, SCN3A, SCN9A, SCNN1A, SCT, SDC3, SDF2L1, SELENON, SELP, SERPINB2, SERPINE1, SERPINF1, SERPING1, SEZ6L, SGCD, SGMS2, SH2D2A, SH3BGR, SH3BGRL2, SH3D19, SHD, SLC11A1, SLC12A3, SLC16A3, SLC24A4, SLC35F3, SLC38A11, SLC40A1, SLC41A2, SLC43A2, SLC7A11, SLC7A5, SLC7A7, SLCO4C1, SLITRK5, SLPI, SMAD7, SMC4, SMIM3, SMIM5, SMOC1, SMOX, SMPD3, SMPDL3A, SNN, SNX2, SNX22, SOX5, SPARC, SPATS2L, SPNS3, SPOCD1, SPON2, SPRY2, SPX, SRGAP3, SRPK1, SSPN, ST18, ST3GAL5, ST8SIA6, STAP1, STON2, SWAP70, SYCP2L, SYN3, SYTL2, SYTL3, SYTL4, TACSTD2, TAL1, TARM1, TBC1D8, TBX21, TBXAS1, TCF7, TCN2, TDRP, TESPA1, TEX2, TF, TFPI, TGFB1I1, TGFB2, TGFBI, TGFBR3, THBS1, THEM4, THEM5, THEMIS, THY1, TIFAB, TIMD4, TIMP2, TKT, TLR2, TLR4, TMEM132B, TMEM141, TMEM156, TMEM176A, TMEM176B, TMEM221, TMEM40, TMTC2, TNF, TNFAIP2, TNFRSF13B, TNFRSF13C, TNFRSF17, TNFRSF1B, TNFRSF21, TNFRSF9, TNFSF13, TNFSF4, TNNC2, TNS1, TOGARAM2, TPD52, TPM1, TPM2, TRAPPC3L, TRAT1, TREM1, TREML1, TRIM58, TRPM2, TSC22D1, TSHZ2, TSPAN9, TSPOAP1, TTC16, TTC38, TTC39A, TUBB1, TYMP, UGCG, UPB1, UPK3A, USP28, USP6NL, UTRN, VCAN, VIL1, VPREB3, VWF, WDFY3, WDFY4, XK, YWHAH, ZBTB46, ZC3HAV1, ZFAT, ZMAT4, ZNF185, ZNF366
Column: 12864_2024_11030_MOESM7_ESM.xlsx-Table_S6-Unnamed_11

Paper: PMC11613757 (part 9 of 9)
